Paper: PMC13507383
Source: Rummagene, which extracts columns of genes from supplementary tables. Genes are given as human symbols even where the study used another organism, and not in the table's order.

Column: v1.xml-Table_3-Nearby_genes
Genes (6): NRXN3 FHIT GABRA5 CASP14 ERC2 UBE3A
